Paper: PMC10063947
Gene lists read by software from the paper's tables and supplementary files (Rummagene). Names were converted to human gene symbols, whatever the organism studied; row order is not kept.

Column: 12885_2023_Article_10674.nxml--Mutated_genes
Genes (10): RET, MET, BRAF, ALK, ROS1, BRCA2, BRCA1, EGFR, KRAS, ERBB2
